Paper: PMC7195437 (part 2 of 2)
Gene lists read by software from the paper's tables and supplementary files (Rummagene). Names were converted to human gene symbols, whatever the organism studied; row order is not kept.

Column: 42003_2020_937_MOESM3_ESM.xlsx-SD13-Unnamed_1
Caption: Supplementary Fig. **1**  Supplementary Data
Genes (19): BCL3, BTN3A1, BTN3A2, BTN3A3, CTSH, DHX58, HLA-DMB, HLA-DOB, HLA-DQA1, HLA-DQB1, HVCN1, ICAM1, OAS2, PSMB9, PTPN22, SP140, TAP2, TRIM38, TXK

Column: 42003_2020_937_MOESM3_ESM.xlsx-SD13-Unnamed_2
Caption: Supplementary Fig. **1**  Supplementary Data
Genes (16): ACP5, ARPC3, BCL3, CTSH, FES, HLA-DMB, HLA-DOB, HLA-DQA1, HLA-DQB1, HLA-DRB1, HVCN1, ICAM1, IRF5, OAS2, PSMB9, PTPN22

Column: 42003_2020_937_MOESM3_ESM.xlsx-SD13-Unnamed_3
Caption: Supplementary Fig. **1**  Supplementary Data
Genes (22): BCL3, BTN3A1, BTN3A2, CTSH, FES, H4C8, HLA-DMB, HLA-DOB, HLA-DQA1, HLA-DQA2, HLA-DQB1, HLA-DRB1, HLA-DRB5, HVCN1, ICAM1, IRF8, OAS2, PSMB9, PTPN22, SH2B3, TAP2, TMEM116

Column: 42003_2020_937_MOESM3_ESM.xlsx-SD13-Unnamed_4
Caption: Supplementary Fig. **1**  Supplementary Data
Genes (16): BATF3, BCL3, DHX58, H2BC9, H4C5, HLA-DMB, HLA-DQA1, HLA-DQA2, HLA-DQB1, HLA-DRB1, ICAM1, OAS2, PSMB9, RNF4, SH2B3, TAP2

Column: 42003_2020_937_MOESM3_ESM.xlsx-SD14-eGenes_enrichment_analysis_in_CLEC9A_cluster_from_single_cell_RNA_sequencing_of_dendritic_cells
Caption: Supplementary Fig. **1**  Supplementary Data
Genes (21): ACP5, ALDH2, BTN2A2, CIB1, FES, HDDC3, HLA-DMB, HLA-DOB, HLA-DQA1, HLA-DQA2, HLA-DQB1, HLA-DRB1, HLA-DRB5, HTT, ICAM1, MRPL18, PSMA4, PSMB9, PTPN22, SH2B3, VPS29

Column: 42003_2020_937_MOESM3_ESM.xlsx-SD16-Instrumental_variables_selected_to_perform_Mendelian_randomization_for_eGenes
Caption: Supplementary Fig. **1**  Supplementary Data
Genes (109): ABT1, ACAD10, ACP5, ADD1, ALDH2, AP1M2, AP4B1, ARPC3, ATP6V0A1, ATRAID, BCL3, BECN1, BTN2A1, BTN2A2, BTN3A1, BTN3A2, BTN3A3, C12orf76, CABLES2, CDKN2A, CDKN2B, CIB1, CMTR2, COL11A2, CTSH, DCLRE1B, DDAH2, DHODH, DHX38, DHX58, FAM216A, FES, FURIN, GPN3, GRK4, H1-2, H2BC12, H2BC5, H3C4, H4C8, HDDC3, HECTD4, HLA-DMB, HMGN4, HP, HSD17B1, HSPA1B, HTT, HVCN1, HYKK, ICAM1, IREB2, KHK, KRTCAP3, LAMA5, LRPAP1, LY6G5B, LY6G5C, MAN2A2, MAPKAPK5, MLX, MRPL18, MSANTD1, NAA25, NECTIN2, NOP14, NRBP1, NT5C3B, OAS2, OCIAD1, OCIAD2, OSBPL2, PHETA1, PHLPP2, PHTF1, PPTC7, PRRT1, PRSS16, PSMA4, PSMC3IP, PTPN22, RCCD1, RGS12, RNF4, S1PR5, SDSL, SH2B3, SH3YL1, SKIC2, SLAIN2, SLC17A3, SLC22A1, SLC22A3, SLC44A2, SLC5A6, SLC75A1, SMARCA4, TCTN1, TIMM29, TMEM116, TOMM40, TRAFD1, TRIM38, TXK, TXNL4B, UNC45A, VPS29, ZFYVE28, ZNF19

Column: 42003_2020_937_MOESM3_ESM.xlsx-SD16-Unnamed_1
Caption: Supplementary Fig. **1**  Supplementary Data
Genes (114): ABT1, ACAD10, ACP5, ADD1, ALDH2, AP1M2, AP4B1, ARPC3, ATP6V0A1, ATRAID, BCL3, BECN1, BTN2A1, BTN2A2, BTN3A1, BTN3A2, BTN3A3, C12orf76, CABLES2, CDKN2A, CDKN2B, CIB1, CMTR2, COL11A2, CTSH, DCLRE1B, DDAH2, DHODH, DHX38, DHX58, FAM216A, FES, FURIN, GPN3, GRK4, H1-2, H2AC4, H2BC12, H2BC5, H2BC9, H3C2, H3C4, H3C6, H4C5, H4C8, HDDC3, HECTD4, HLA-DMB, HMGN4, HP, HSD17B1, HSPA1B, HTT, HVCN1, HYKK, ICAM1, IREB2, KHK, KRTCAP3, LAMA5, LRPAP1, LY6G5B, LY6G5C, MAN2A2, MAPKAPK5, MLX, MRPL18, MSANTD1, NAA25, NECTIN2, NOP14, NRBP1, NT5C3B, OAS2, OCIAD1, OCIAD2, OSBPL2, PHETA1, PHLPP2, PHTF1, PPTC7, PRRT1, PRSS16, PSMA4, PSMC3IP, PTPN22, RCCD1, RGS12, RNF4, S1PR5, SDSL, SH2B3, SH3YL1, SKIC2, SLAIN2, SLC17A3, SLC22A1, SLC22A3, SLC44A2, SLC5A6, SLC75A1, SMARCA4, TCTN1, TIMM29, TMEM116, TOMM40, TRAFD1, TRIM38, TXK, TXNL4B, UNC45A, VPS29, ZFYVE28, ZNF19

Column: 42003_2020_937_MOESM3_ESM.xlsx-SD17-eGenes_significanlty_associated_in_Inverse_Variance_Weighted_IVW_Mendelian_randomization_with_the_lifespan_after_Bonferroni_correction
Caption: Supplementary Fig. **1**  Supplementary Data
Genes (21): ADD1, ALDH2, ARPC3, ATP6V0A1, BECN1, CABLES2, DHX38, DHX58, FES, GPN3, GRK4, HECTD4, HSD17B1, IREB2, OCIAD1, PSMA4, PSMC3IP, PTPN22, SH2B3, SLAIN2, SLC44A2

Column: 42003_2020_937_MOESM3_ESM.xlsx-SD17-Unnamed_1
Caption: Supplementary Fig. **1**  Supplementary Data
Genes (22): ADD1, ALDH2, ARPC3, ATP6V0A1, BECN1, CABLES2, DHX38, DHX58, FES, GPN3, GRK4, H4C5, HECTD4, HSD17B1, IREB2, OCIAD1, PSMA4, PSMC3IP, PTPN22, SH2B3, SLAIN2, SLC44A2

Column: 42003_2020_937_MOESM3_ESM.xlsx-SD18-Unnamed_1
Caption: Supplementary Fig. **1**  Supplementary Data
Genes (13): ADD1, ALDH2, ATP6V0A1, BECN1, FES, GRK4, H4C5, HSD17B1, IREB2, PSMA4, PSMC3IP, SH2B3, SLC44A2

Column: 42003_2020_937_MOESM3_ESM.xlsx-SD19-Egger_Mendelian_randomization_sensitivity_analysis_for_eGenes_considered_causal
Caption: Supplementary Fig. **1**  Supplementary Data
Genes (14): ARPC3, BECN1, CABLES2, DHX38, DHX58, FES, GPN3, HECTD4, HSD17B1, IREB2, OCIAD1, PTPN22, SH2B3, SLAIN2

Column: 42003_2020_937_MOESM3_ESM.xlsx-SD19-Unnamed_1; 42003_2020_937_MOESM3_ESM.xlsx-SD28-Mendelian_randomization_of_lifespan_causal_associated_eGenes_for_risk_factors_and_diseases
Caption: Supplementary Fig. **1**  Supplementary Data
Genes (15): ARPC3, BECN1, CABLES2, DHX38, DHX58, FES, GPN3, H4C5, HECTD4, HSD17B1, IREB2, OCIAD1, PTPN22, SH2B3, SLAIN2

Column: 42003_2020_937_MOESM3_ESM.xlsx-SD20-Unnamed_1
Caption: Supplementary Fig. **1**  Supplementary Data
Genes (549): ACCS, ACP5, ACVR1, ADAM15, ADAM28, ADGRE5, ADRB2, AGK, AGPAT4, AHNAK, AIM2, AK5, AKR1C3, ALPK1, ANG, ANKRD28, ANKRD55, ANTXR2, ANXA1, ANXA2, ANXA4, ANXA5, APBA2, APCDD1, APOL2, APOL3, ARHGEF40, ARID5B, ARK2C, ATF7IP, ATP2B1, ATP2B4, AXIN2, B4GALT4, BAIAP2, BAIAP3, BANK1, BATF2, BCL11A, BCL11B, BCL2, BEST1, BFSP1, BHLHE40, BLK, BLNK, BTLA, BTN3A1, BTN3A3, C11orf24, C12orf75, C1QB, C4BPA, CAB39, CACNA1E, CACNA1I, CALHM2, CALHM6, CARNS1, CASP1, CCDC191, CCDC50, CCDC85C, CCDC97, CCN3, CCND2, CCR1, CD22, CD274, CD46, CD5, CD55, CD58, CD6, CD69, CD7, CD79A, CD79B, CD83, CD8A, CD99, CDCA7, CEBPE, CFAP45, CHCHD7, CKB, CLC, CNIH4, CNTNAP2, CNTNAP3, COBLL1, COCH, COL19A1, COLQ, CPPED1, CPSF7, CPVL, CR2, CRACDL, CRIP1, CTLA4, CTNNA1, CTSA, CTTN, CUEDC1, CXCL10, CXCL9, CXCR5, CYB561, CYFIP2, CYP1B1, CYP2S1, CYTH1, DDIT4, DENND2D, DHRS3, DHRS9, DHX34, DNAJB5, DNAJC5, DOCK10, DOCK9, DPP4, DPYD, DPYSL2, DSTN, DUSP18, DUSP22, DUSP3, DYNC1LI1, DYNC2I2, DYRK1B, DYSF, DZIP3, EBF1, ECT2, EDC4, EEIG2, EFHC1, EFNA1, EHD1, EML4, EMP1, EMP3, EPB41L3, EPG5, EPHA1, EPHX2, EPSTI1, ETV7, EXOC6, EZR, F12, FAM171A1, FAM241B, FAM53B, FANCA, FAR2, FBLN5, FBLN7, FCER2, FCGR1A, FCGR2B, FCRL5, FCRLA, FOS, FOSB, FRAT1, FRMPD3, FUZ, FYB1, GABARAPL1, GADD45B, GALC, GALK1, GALNT12, GAS7, GBP1, GBP2, GBP5, GGT5, GIMAP5, GIMAP6, GLB1L2, GPR162, GPR65, GRAMD1C, GRB10, GRINA, GRPEL2, GSAP, GSDMD, GSN, GZMH, HAPLN3, HERPUD1, HIPK1, HIPK2, HIPK3, HKDC1, HLA-F, HOOK1, HRK, HS3ST1, ICAM1, ICAM2, IDO1, IDS, IFI44L, IFNLR1, IFT38, IFT70A, IL11RA, IL12RB2, IL15RA, IL18BP, IL18R1, IL18RAP, IL1RAP, IL2RA, IL2RB, INKA2, INPP1, INPP4B, INSIG1, IPCEF1, IQCN, IQGAP2, IRAG1, IRF4, IRF8, ISM1, ITGA5, ITK, ITM2C, JAML, JCHAIN, JMJD1C, JUN, JUND, KARS1, KCNH8, KCNJ15, KDM2A, KIF3B, KLF4, KLF6, KLHL14, KLHL3, KLRB1, KPNB1, KRAS, LAG3, LAMA5, LAMC1, LAP3, LDB2, LDHB, LDLRAP1, LEF1, LEPROTL1, LGALS1, LGALS12, LGALS3BP, LMCD1, LMNA, LMTK2, LPCAT2, LPGAT1, LRIG1, LRRFIP1, LTB, LTBP3, LY6E, MACF1, MAL, MAPK14, MAPRE3, MCL1, MCOLN3, MCTP1, MDFIC, MED25, MEF2C, MINDY1, MLKL, MMP9, MORC2, MS4A1, MS4A4A, MS4A6A, MS4A7, MSRB2, MTMR10, MTMR3, MTSS1, MTX1, MXD1, MYBL1, MYLIP, MZB1, NCAM1, NCAPG, NELL2, NFIX, NFKB1, NHSL2, NLRC5, NOD2, NOL4L, NR1H3, NR3C2, NR4A2, NRM, NSMAF, NT5E, NUAK1, NUB1, NUMA1, NUMB, OBSCN, OPRL1, OSBPL10, OTOF, OXER1, OXNAD1, P2RY14, PACSIN2, PARM1, PARP14, PARP3, PARP9, PATJ, PAX5, PBXIP1, PCED1B, PDCD1LG2, PDE7B, PDLIM1, PGD, PGLYRP1, PGS1, PHOSPHO1, PIGB, PIK3R1, PLAAT4, PLCG1, PLD1, PLEKHB1, PMEPA1, PMP22, PNOC, PNPLA6, POC5, POLA2, POLB, POLD3, PPP4R1, PRDM8, PRKCA, PRSS23, PRSS33, PSMB10, PSME1, PSME2, PTGS2, PTPN4, PTPRK, RAB11A, RAB11FIP5, RAB20, RABAC1, RABGAP1L, RALGDS, RALGPS2, RAP2A, RAPGEF2, RASGEF1A, RASGRF2, RBBP8, RBM47, RCAN3, REC8, RELL1, RFX2, RGL4, RGS2, RGS9, RHOB, RHOBTB3, RIPK2, RIPOR2, RMDN3, RNF141, RNF144A, RNGTT, RPGR, RRM2, RRP12, RSBN1, RTP5, RUBCNL, S100A10, S100A4, SAMD9L, SASH1, SCARF1, SECTM1, SEL1L3, SELENOS, SEPTIN11, SERPINE2, SERPING1, SERTAD2, SETBP1, SFMBT1, SFTPD, SGCE, SH2D1B, SH3GLB1, SH3RF2, SHISA5, SIGLEC6, SIRPG, SLC12A6, SLC15A4, SLC16A10, SLC20A1, SLC22A17, SLC29A1, SLC31A2, SLC35D1, SLC39A8, SLC7A6, SLK, SMPD3, SNX2, SORT1, SOX8, SPARC, SPART, SPATS2L, SQLE, SQOR, SRBD1, SRC, SREBF1, ST8SIA1, STAT1, STAT4, STAT5A, STN1, STXBP5, SULF2, SUSD3, SWAP70, SYNE2, SYT17, TAGAP, TAGLN2, TAP1, TAPBPL, TBC1D2B, TBC1D31, TBC1D9, TCF3, TCF4, TCL1A, TCL1B, TCP11L2, TEDC1, TESPA1, TGIF1, THBS3, TIMM10, TIPARP, TM9SF4, TMC6, TMEM106B, TMEM11, TMEM131L, TMEM200A, TMEM204, TMEM43, TMEM51, TMEM71, TMX4, TNFRSF13B, TNFRSF13C, TNFRSF14, TNFRSF17, TNFRSF25, TOP6BL, TOX2, TP53INP2, TPPP3, TRAK1, TRANK1, TREM1, TRIM21, TRIM8, TRPC1, TSC22D3, TSPAN13, TSPAN18, TSPAN2, TTC21A, TTC7A, TUBA1A, TUBB6, TXK, TXNDC5, UBA7, UBASH3A, UBE2A, UBE2J1, UBE2L6, UCP2, UPP1, VAMP5, VCAN, VCPIP1, VIM, VPREB3, VPS37C, VPS9D1, VSIG10, WARS1, WDFY1, WDFY2, WDR19, WEE1, WHRN, WIPI1, WSB2, WWP1, XPC, XRN1, YWHAH, YWHAQ, ZCCHC14, ZDHHC1, ZDHHC23, ZEB2, ZFHX3, ZMIZ1, ZNF296, ZNF337, ZNF683

Column: 42003_2020_937_MOESM3_ESM.xlsx-SD20-Unnamed_2
Caption: Supplementary Fig. **1**  Supplementary Data
Genes (549): ACCS, ACP5, ACVR1, ADAM15, ADAM28, ADRB2, AGK, AGPAT4, AHNAK, AIM2, AK5, AKR1C3, ALPK1, ANG, ANKRD28, ANKRD55, ANTXR2, ANXA1, ANXA2, ANXA4, ANXA5, APBA2, APCDD1, APOL2, APOL3, ARHGEF40, ARID5B, ARK2C, ATF7IP, ATP2B1, ATP2B4, AXIN2, B4GALT4, BAIAP2, BAIAP3, BANK1, BATF2, BCL11A, BCL11B, BCL2, BEST1, BFSP1, BHLHE40, BLK, BLNK, BTLA, BTN3A1, BTN3A3, C11orf24, C12orf75, C1QB, C4BPA, CAB39, CACNA1E, CACNA1I, CALHM2, CALHM6, CARNS1, CASP1, CCDC191, CCDC50, CCDC85C, CCDC97, CCND2, CCR1, CD22, CD274, CD46, CD5, CD55, CD58, CD6, CD69, CD7, CD79A, CD79B, CD83, CD8A, CD99, CDCA7, CEBPE, CFAP45, CHCHD7, CKB, CLC, CNIH4, CNTNAP2, CNTNAP3, COBLL1, COCH, COL19A1, COLQ, CPPED1, CPSF7, CPVL, CR2, CRACDL, CRIP1, CTLA4, CTNNA1, CTSA, CTTN, CUEDC1, CXCL10, CXCL9, CXCR5, CYB561, CYFIP2, CYP1B1, CYP2S1, CYTH1, DDIT4, DENND2D, DHRS3, DHRS9, DHX34, DNAJB5, DNAJC5, DOCK10, DOCK9, DPP4, DPYD, DPYSL2, DSTN, DUSP18, DUSP22, DUSP3, DYNC1LI1, DYNC2I2, DYRK1B, DYSF, DZIP3, EBF1, ECT2, EDC4, EEIG2, EFHC1, EFNA1, EHD1, EML4, EMP1, EMP3, EPB41L3, EPG5, EPHA1, EPHX2, EPSTI1, ETV7, EXOC6, EZR, F12, FAM171A1, FAM241B, FAM53B, FANCA, FAR2, FBLN5, FBLN7, FCER2, FCGR1A, FCGR2B, FCRL5, FCRLA, FOS, FOSB, FRAT1, FRMPD3, FUZ, FYB1, GABARAPL1, GADD45B, GALC, GALK1, GALNT12, GAS7, GBP1, GBP2, GBP5, GGT5, GIMAP5, GIMAP6, GLB1L2, GPR162, GPR65, GRAMD1C, GRB10, GRINA, GRPEL2, GSAP, GSDMD, GSN, GZMH, HAPLN3, HERPUD1, HIPK1, HIPK2, HIPK3, HKDC1, HLA-F, HOOK1, HRK, HS3ST1, ICAM1, ICAM2, IDO1, IDS, IFI44L, IFNLR1, IFT38, IFT70A, IL11RA, IL12RB2, IL15RA, IL18BP, IL18R1, IL18RAP, IL1RAP, IL2RA, IL2RB, INKA2, INPP1, INPP4B, INSIG1, IPCEF1, IQCN, IQGAP2, IRAG1, IRF4, IRF8, ISM1, ITGA5, ITK, ITM2C, JAML, JCHAIN, JMJD1C, JUN, JUND, KARS1, KCNH8, KCNJ15, KDM2A, KIF3B, KLF4, KLF6, KLHL14, KLHL3, KLRB1, KPNB1, KRAS, LAG3, LAMA5, LAMC1, LAP3, LDB2, LDHB, LDLRAP1, LEF1, LEPROTL1, LGALS1, LGALS12, LGALS3BP, LMCD1, LMNA, LMTK2, LPCAT2, LPGAT1, LRIG1, LRRFIP1, LTB, LTBP3, LY6E, MACF1, MAL, MAPK14, MAPRE3, MCL1, MCOLN3, MCTP1, MDFIC, MED25, MEF2C, MINDY1, MLKL, MMP9, MORC2, MS4A1, MS4A4A, MS4A6A, MS4A7, MSRB2, MTMR10, MTMR3, MTSS1, MTX1, MXD1, MYBL1, MYLIP, MZB1, NCAM1, NCAPG, NELL2, NFIX, NFKB1, NHSL2, NLRC5, NOD2, NOL4L, NR1H3, NR3C2, NR4A2, NRM, NSMAF, NT5E, NUAK1, NUB1, NUMA1, NUMB, OBSCN, OPRL1, OSBPL10, OTOF, OXER1, OXNAD1, P2RY14, PACSIN2, PARM1, PARP14, PARP3, PARP9, PATJ, PAX5, PBXIP1, PCED1B, PDCD1LG2, PDE7B, PDLIM1, PGD, PGLYRP1, PGS1, PHOSPHO1, PIGB, PIK3R1, PLAAT4, PLCG1, PLD1, PLEKHB1, PMEPA1, PMP22, PNOC, PNPLA6, POC5, POLA2, POLB, POLD3, PPP4R1, PRAG1, PRDM8, PRKCA, PRSS23, PRSS33, PSMB10, PSMB3, PSME1, PSME2, PTGS2, PTPN4, PTPRK, RAB11A, RAB11FIP5, RAB20, RABAC1, RABGAP1L, RALGDS, RALGPS2, RAP2A, RAPGEF2, RASGEF1A, RASGRF2, RASSF5, RBBP8, RBM47, RCAN3, REC8, RELL1, RFX2, RGL4, RGS2, RGS9, RHOB, RHOBTB3, RIPK2, RIPOR2, RMDN3, RNF141, RNF144A, RNGTT, RPGR, RRM2, RRP12, RSBN1, RUBCNL, S100A10, S100A4, SAMD9L, SASH1, SCARF1, SECTM1, SEL1L3, SELENOS, SEPTIN11, SERPINE2, SERPING1, SERTAD2, SETBP1, SFMBT1, SFTPD, SGCE, SH2D1B, SH3GLB1, SH3RF2, SHISA5, SIGLEC6, SIRPG, SLC12A6, SLC15A4, SLC16A10, SLC20A1, SLC22A17, SLC29A1, SLC31A2, SLC35D1, SLC39A8, SLC7A6, SLK, SMPD3, SNX2, SORT1, SOX8, SPARC, SPART, SPATS2L, SQLE, SQOR, SRBD1, SRC, SREBF1, ST8SIA1, STAT1, STAT4, STAT5A, STN1, STXBP5, SULF2, SUSD3, SWAP70, SYNE2, SYT17, TAGAP, TAGLN2, TAP1, TAPBPL, TBC1D2B, TBC1D31, TBC1D9, TCF3, TCF4, TCL1A, TCL1B, TCP11L2, TEDC1, TESPA1, TGIF1, THBS3, TIMM10, TIPARP, TM9SF4, TMC6, TMEM106B, TMEM11, TMEM131L, TMEM200A, TMEM204, TMEM43, TMEM51, TMEM71, TMX4, TNFRSF13B, TNFRSF13C, TNFRSF14, TNFRSF17, TNFRSF25, TOP6BL, TOX2, TP53INP2, TPPP3, TRAK1, TRANK1, TREM1, TRIM21, TRIM8, TRPC1, TSC22D3, TSPAN13, TSPAN18, TSPAN2, TTC21A, TTC7A, TUBA1A, TUBB6, TXK, TXNDC5, UBA7, UBASH3A, UBE2A, UBE2J1, UBE2L6, UCP2, UPP1, VAMP5, VCAN, VCPIP1, VIM, VPREB3, VPS37C, VPS9D1, VSIG10, WARS1, WDFY1, WDFY2, WDR19, WEE1, WHRN, WIPI1, WSB2, WWP1, XPC, XRN1, YWHAH, YWHAQ, ZCCHC14, ZDHHC1, ZDHHC23, ZEB2, ZFHX3, ZMIZ1, ZNF296, ZNF337, ZNF683

Column: 42003_2020_937_MOESM3_ESM.xlsx-SD20-Unnamed_9
Caption: Supplementary Fig. **1**  Supplementary Data
Genes (550): ACCS, ACP5, ACVR1, ADAM15, ADAM28, ADRB2, AGK, AGPAT4, AHNAK, AIM2, AK5, AKR1C3, ALPK1, ANG, ANKRD28, ANKRD55, ANTXR2, ANXA1, ANXA2, ANXA4, ANXA5, APBA2, APCDD1, APOL2, APOL3, ARHGEF40, ARID5B, ARK2C, ATF7IP, ATP2B1, ATP2B4, AXIN2, B4GALT4, BAIAP2, BAIAP3, BANK1, BATF2, BCL11A, BCL11B, BCL2, BEST1, BFSP1, BHLHE40, BLK, BLNK, BTLA, BTN3A1, BTN3A3, C11orf24, C12orf75, C1QB, C4BPA, CAB39, CACNA1E, CACNA1I, CALHM2, CALHM6, CARNS1, CASP1, CCDC191, CCDC50, CCDC85C, CCDC97, CCND2, CCR1, CD22, CD274, CD46, CD5, CD55, CD58, CD6, CD69, CD7, CD79A, CD79B, CD83, CD8A, CD99, CDCA7, CEBPE, CFAP45, CHCHD7, CKB, CLC, CNIH4, CNTNAP2, CNTNAP3, COBLL1, COCH, COL19A1, COLQ, CPPED1, CPSF7, CPVL, CR2, CRACDL, CRIP1, CTLA4, CTNNA1, CTSA, CTTN, CUEDC1, CXCL10, CXCL9, CXCR5, CYB561, CYFIP2, CYP1B1, CYP2S1, CYTH1, DDIT4, DENND2D, DHRS3, DHRS9, DHX34, DNAJB5, DNAJC5, DOCK10, DOCK9, DPP4, DPYD, DPYSL2, DSTN, DUSP18, DUSP22, DUSP3, DYNC1LI1, DYNC2I2, DYRK1B, DYSF, DZIP3, EBF1, ECT2, EDC4, EEIG2, EFHC1, EFNA1, EHD1, EML4, EMP1, EMP3, EPB41L3, EPG5, EPHA1, EPHX2, EPSTI1, ETV7, EXOC6, EZR, F12, FAM171A1, FAM241B, FAM53B, FANCA, FAR2, FBLN5, FBLN7, FCER2, FCGR1A, FCGR2B, FCRL5, FCRLA, FNDC3A, FOS, FOSB, FRAT1, FRMPD3, FUZ, FYB1, GABARAPL1, GADD45B, GALC, GALK1, GALNT12, GAS7, GBP1, GBP2, GBP5, GGT5, GIMAP5, GIMAP6, GLB1L2, GPR162, GPR65, GRAMD1C, GRB10, GRINA, GRPEL2, GSAP, GSDMD, GSN, GZMH, HAPLN3, HERPUD1, HIPK1, HIPK2, HIPK3, HKDC1, HLA-F, HOOK1, HRK, HS3ST1, ICAM1, ICAM2, IDO1, IDS, IFI44L, IFNLR1, IFT38, IFT70A, IL11RA, IL12RB2, IL15RA, IL18BP, IL18R1, IL18RAP, IL1RAP, IL2RA, IL2RB, INKA2, INPP1, INPP4B, INSIG1, IPCEF1, IQCN, IQGAP2, IRAG1, IRF4, IRF8, ISM1, ITGA5, ITK, ITM2C, JAML, JCHAIN, JMJD1C, JUN, JUND, KARS1, KCNH8, KCNJ15, KDM2A, KIF3B, KLF4, KLF6, KLHL14, KLHL3, KLRB1, KPNB1, KRAS, LAG3, LAMA5, LAMC1, LAP3, LDB2, LDHB, LDLRAP1, LEF1, LEPROTL1, LGALS1, LGALS12, LGALS3BP, LMCD1, LMNA, LMTK2, LPCAT2, LPGAT1, LRIG1, LRRFIP1, LTB, LTBP3, LY6E, MACF1, MAL, MAPK14, MAPRE3, MCL1, MCOLN3, MCTP1, MDFIC, MED25, MEF2C, MINDY1, MLKL, MMP9, MORC2, MS4A1, MS4A4A, MS4A6A, MS4A7, MSRB2, MTMR10, MTMR3, MTSS1, MTX1, MXD1, MYBL1, MYLIP, MZB1, NCAM1, NCAPG, NELL2, NFIX, NFKB1, NHSL2, NLRC5, NOD2, NOL4L, NR1H3, NR3C2, NR4A2, NRM, NSMAF, NT5E, NUAK1, NUB1, NUMA1, NUMB, OBSCN, OPRL1, OSBPL10, OTOF, OXER1, OXNAD1, P2RY14, PACSIN2, PARM1, PARP14, PARP3, PARP9, PATJ, PAX5, PBXIP1, PCED1B, PDCD1LG2, PDE7B, PDLIM1, PGD, PGLYRP1, PGS1, PHOSPHO1, PIGB, PIK3R1, PLAAT4, PLCG1, PLD1, PLEKHB1, PMEPA1, PMP22, PNOC, PNPLA6, POC5, POLA2, POLB, POLD3, PPP4R1, PRAG1, PRDM8, PRKCA, PRSS23, PRSS33, PSMB10, PSMB3, PSME1, PSME2, PTGS2, PTPN4, PTPRK, RAB11A, RAB11FIP5, RAB20, RABAC1, RABGAP1L, RALGDS, RALGPS2, RAP2A, RAPGEF2, RASGEF1A, RASGRF2, RASSF5, RBBP8, RBM47, RCAN3, REC8, RELL1, RFX2, RGL4, RGS2, RGS9, RHOB, RHOBTB3, RIPK2, RIPOR2, RMDN3, RNF141, RNF144A, RNGTT, RPGR, RRM2, RRP12, RSBN1, RUBCNL, S100A10, S100A4, SAMD9L, SASH1, SCARF1, SECTM1, SEL1L3, SELENOS, SEPTIN11, SERPINE2, SERPING1, SERTAD2, SETBP1, SFMBT1, SFTPD, SGCE, SH2D1B, SH3GLB1, SH3RF2, SHISA5, SIGLEC6, SIRPG, SLC12A6, SLC15A4, SLC16A10, SLC20A1, SLC22A17, SLC29A1, SLC31A2, SLC35D1, SLC39A8, SLC7A6, SLK, SMPD3, SNX2, SORT1, SOX8, SPARC, SPART, SPATS2L, SQLE, SQOR, SRBD1, SRC, SREBF1, ST8SIA1, STAT1, STAT4, STAT5A, STN1, STXBP5, SULF2, SUSD3, SWAP70, SYNE2, SYT17, TAGAP, TAGLN2, TAP1, TAPBPL, TBC1D2B, TBC1D31, TBC1D9, TCF3, TCF4, TCL1A, TCL1B, TCP11L2, TEDC1, TESPA1, TGIF1, THBS3, TIMM10, TIPARP, TM9SF4, TMC6, TMEM106B, TMEM11, TMEM131L, TMEM200A, TMEM204, TMEM43, TMEM51, TMEM71, TMX4, TNFRSF13B, TNFRSF13C, TNFRSF14, TNFRSF17, TNFRSF25, TOP6BL, TOX2, TP53INP2, TPPP3, TRAK1, TRANK1, TREM1, TRIM21, TRIM8, TRPC1, TSC22D3, TSPAN13, TSPAN18, TSPAN2, TTC21A, TTC7A, TUBA1A, TUBB6, TXK, TXNDC5, UBA7, UBASH3A, UBE2A, UBE2J1, UBE2L6, UCP2, UPP1, VAMP5, VCAN, VCPIP1, VIM, VPREB3, VPS37C, VPS9D1, VSIG10, WARS1, WDFY1, WDFY2, WDR19, WEE1, WHRN, WIPI1, WSB2, WWP1, XPC, XRN1, YWHAH, YWHAQ, ZCCHC14, ZDHHC1, ZDHHC23, ZEB2, ZFHX3, ZMIZ1, ZNF296, ZNF337, ZNF683

Column: 42003_2020_937_MOESM3_ESM.xlsx-SD22-Transcription_factors_TFs_in_TFCheckpoint_associated_with_trans-eQTL_genes_at_SH2B3_locus
Caption: Supplementary Fig. **1**  Supplementary Data
Genes (41): BCL11A, BCL11B, BHLHE40, CEBPE, EBF1, ETV7, FOS, FOSB, IRF4, IRF8, JUN, JUND, KCNH8, KLF4, KLF6, LEF1, LRRFIP1, MEF2C, MXD1, MYBL1, NFIX, NFKB1, NR1H3, NR3C2, NR4A2, PAX5, PGS1, RFX2, RNF141, SOX8, SREBF1, STAT1, STAT4, STAT5A, TCF3, TCF4, TGIF1, TOX2, TXK, ZEB2, ZFHX3

Column: 42003_2020_937_MOESM3_ESM.xlsx-SD23-Ligands_and_receptors_encoding_genes_associated_with_trans-eQTL_genes_at_SH2B3_locus
Caption: Supplementary Fig. **1**  Supplementary Data
Genes (55): ACVR1, ADAM15, ADAM28, ADRB2, ANXA1, BTLA, C1QB, C4BPA, CCR1, CD46, CD55, CD79A, CNTNAP2, COLQ, CXCL10, CXCL9, CXCR5, DYSF, EFNA1, EPHA1, F12, HLA-F, ICAM1, ICAM2, IFNLR1, IL11RA, IL15RA, IL18R1, IL18RAP, IL1RAP, IL2RB, ITGA5, KCNJ15, LAMA5, LGALS3BP, LTB, LTBP3, MMP9, NCAM1, NT5E, OPRL1, PNOC, PRSS23, PTGS2, SCARF1, SERPINE2, SERPING1, SORT1, TNFRSF13B, TNFRSF13C, TNFRSF14, TNFRSF17, TNFRSF25, VCAN, VIM

Column: 42003_2020_937_MOESM3_ESM.xlsx-SD26-Unnamed_1
Caption: Supplementary Fig. **1**  Supplementary Data
Genes (10): CLC, IFI44L, INPP1, NCAM1, PRDM8, PRSS33, RAB11A, RHOB, SPARC, YWHAH
